Paper: PMC12023675
Source: Rummagene, which extracts columns of genes from supplementary tables. Genes are given as human symbols even where the study used another organism, and not in the table's order.

Column: 12992_2025_Article_1117.nxml--Source_documents
Genes (16): RPS26, RPS20, RPS25, PSMD1, RPS16, RPS21, RPS19, RPS17, RPS18, RPS24, RPS5, ID1, RPS13, RPS15, RPS27, RPS23
